Source: Rummagene, which extracts columns of genes from supplementary tables. Genes are given as human symbols even where the study used another organism, and not in the table's order.

Genes (54): ADCY1 ALCAM C1QA C1QB C1QC C1S CAV1 CAVIN3 CD163 CD36 CHSY3 COL1A1 COL3A1 COL4A1 COL4A2 CTHRC1 CXCL12 CXCR4 DAB2 EFEMP1 FGF18 FN1 FRMPD4 GPSM2 H2AC14 H2BC14 HNMT HOXC6 JAG1 LHX2 MFAP5 NR2F2 NRP1 NRXN3 P2RY13 PDGFRA PLA2G7 PRRX1 PTHLH SHANK3 SPARC STAB1 THBS1 TLL1 TMEM176A TMEM176B TNC TNFRSF11B TNFSF11 UNC13C UST VCAN WNT5A ZNF503
Column: 10142_2026_2041_MOESM2_ESM.docx-0-Id

Genes (34): ACTR2 ARNT ATP10A CACNA1A CCND3 CLEC4C CYP1A1 CYP26A1 DELE1 EFCAB13 EPHX2 FRMPD4 ITIH4 KCND1 KCNG3 KIR2DL3 KIR2DL4 MTA3 MYCN MYH11 NSMCE1 PLEC PRAM1 PSEN1 PTPRF SNRNP200 SNRPN SORL1 SPIN3 STAT5B UBE2I UST ZMYND8 ZNF365
Column: 10142_2026_2041_MOESM3_ESM.docx-0-Id

Genes (75): A2M ACKR1 ADAMTS2 ADGRL4 ANTXR1 APOC1 APOE ARRDC2 ASPM BCAT1 C1QA C1QC C1R C1S C3 CALD1 CCL18 CCL2 CD163 CDH11 COL1A1 COL1A2 COL3A1 COL4A1 COL4A2 COL5A2 COL6A3 COX7A1 DCN DTL EDNRA EMCN EMP1 FAM20C FBLN1 FBN1 FN1 FSTL1 GJA4 GJC1 GPNMB HNMT IGFBP4 IGFBP7 JAG1 KIF14 LAMA4 LAMB1 LUM MARCKS MYLK NFIB PDGFRA PDGFRB PLA2G7 PRRX1 PTPRG SDC2 SDC3 SDC4 SELENOP SFRP1 SLC1A3 SMAD1 SPARCL1 SPC24 TFPI TGM2 THBS2 TKTL1 TNC TNS3 TOP2A VCAN VWF
Column: 10142_2026_2041_MOESM4_ESM.docx-0-Id

Paper: PMC13558283
